Paper: PMC9491860
Source: Rummagene, which extracts columns of genes from supplementary tables. Genes are given as human symbols even where the study used another organism, and not in the table's order.

Column: elife-75227-supp1.xlsx-1N_qPCR-gene
Caption: RNA level by RNAseq and protein level by TMT mass spectrometry for 7–12K genes (**Supplementary file 1A**)  Gene compensation analysis for Figure 1, Figure 1—figure supplement 1, and Figure 1—figure supplement 2
Genes (6): ABCB1 RPL9 RAC1 YY1 PDGFRA CCT6A
